Paper: PMC11335237
Source: Rummagene, which extracts columns of genes from supplementary tables. Genes are given as human symbols even where the study used another organism, and not in the table's order.

Column: 18_2024_Article_5331.nxml-Table_1-Factors
Genes (5): IGF1, FGF21, IL15, IL7, FGF2
